Paper: PMC8043114 (part 2 of 2)
Source: Rummagene, which extracts columns of genes from supplementary tables. Genes are given as human symbols even where the study used another organism, and not in the table's order.

Column: Table_10.xlsx-Cluster2-GeneName
Caption: per chromosome (i.e. protein-encoding genes in chromosomes 1, 4-6, 9, 15-16, 19, 22). Also, **Supplementary Table S10**  Data set Proteomic clusters. Protein clusters were built by applying a hierarchical self-organizing map (SOM) algorithm and including Gene Ontology information. Each protein value was calculated as the mean protein expression in each B-cell population. Graphs showing these data are represented in Supplementary Figure S11   Click here for additional data file
Genes (63): LETM1 SERBP1 SNRPD3 MSH2 SPTLC1 GRWD1 DNAJC9 FANCI YPEL5 CNDP2 RPN1 EYA3 SNRNP70 GINS3 MRPS5 RNASEH2B MAPKAP1 NFKBIE PAPSS1 PPIL2 SMARCB1 NUDT16 TNIP2 HNRNPM YBX3 SNAP91 ACADM POLR2C COX5A TRAPPC6B TMED8 TOM1 G3BP1 MRPS31 FABP5 NRBP1 STAMBPL1 STAP1 OLA1 SLC25A6 MCM6 VAV1 COL11A1 ACAA1 CCT6B FTO PARVG XPO5 MRPS16 ECD UBXN6 ANKRD13A UBA52 CALM1 MRI1 RGS13 RNF123 H2AC4 ST13 SYMPK CDC123 POLR1C UBA3

Column: Table_10.xlsx-Cluster3-GeneName
Genes (6): TRAPPC2B SNRNP35 GDI1 CASP1 THEMIS2 DYNC1H1

Column: Table_10.xlsx-Cluster5-GeneName
Genes (6): TRAF3IP3 CPOX S100A6 TPK1 LGMN DCTD

Column: Table_9.xlsx-Mean_protein_expression-Unnamed_1
Caption: was used. After calculating the corresponding ratios between proteomics and transcriptomics expression values ( **Supplementary Table S9**)  Proteomics/transcriptomics ratios. The correlation between both strategies was calculated according to the mean values for each gene/protein within each B-cell subpopulation. (I) Proteomics mean values for the 606 proteins having a transcriptomic counterpart in the expression microarray. (II) Proteomics/transcriptomics ratios for the 569 genes/proteins presenting values in both datasets  Click here for additional data file
Genes (579): XRN2 RBM39 DYNLT1 DNAJB1 MSH6 SNAP91 PSMC1 IKZF3 YBX1 RPL35A POLR2C NDUFB5 ACAA1 PRKAR2A TWF2 SNRNP200 RNF123 TUBB ARHGEF7 PAK2 GAPDH TUBB3 H2AC4 SHMT2 BUB3 DOCK10 PRPF3 PSMD3 TOLLIP FEN1 HVCN1 PSMB6 RPS6 TCEA1 SPTLC1 ATIC TUBA1A CCT2 PPIB PTMA NAP1L1 NFKBIE HIBADH TOMM34 GART PUF60 SMARCA5 DDX6 WDR1 RPL23A MCM6 KPNA2 SNRPD3 XPO5 PAPSS1 GINS3 NOSIP TRAP1 TMPO GOT1 HARS1 COA3 ORMDL1 TMOD3 SMARCA4 PPP2R2A GDI1 MCM7 PCNA MRPL4 NAA20 MYO1E ACSL1 LETM1 CAB39 RALY SMCHD1 RRM1 TAPBP DEK MCM5 PGK1 CD53 LASP1 RPS13 RPS28 ATP2A3 GIT2 MRPL14 RPLP0 DLD BCCIP CHORDC1 DES IFT27 HSP90AA1 MRPL10 NFKB1 CLTC PCBP1 EIF4A1 NRBP1 MRPS14 DTD2 PRPF6 ALDOA HSPA5 TRA2B PDIA3 PA2G4 RPL23 STAT3 DTD1 EVL CFL2 STIP1 ARMC6 CNDP2 KLHL6 SF3A2 RPL22L1 RPL36A NAA50 RPS27L NCOA5 CUL4B ATP5IF1 TMED8 DCTD COL11A1 DARS1 PSME3 UGP2 NPM3 PSMD12 PSMC6 SUPT16H CCR6 RBM26 SAP18 HTRA2 ECD NASP POLD1 MSH2 UFL1 PKM TUBB2A PES1 WAS EYA3 ACTR3 IFI35 IRF8 ACOT7 DNMT1 VRK1 HNRNPL CHMP2A OGA HDDC2 RRAS2 TOMM40 MZB1 SRPRB THOC3 CBX3 TRAPPC6B SNRPB PSMB5 SLC25A3 CPNE3 ADA ATP5F1B DCAF7 EIF2S3B PCBP2 LYZ ATP5F1A CIRBP DOCK7 ATP6V1A SMC2 PPIL1 CYFIP2 PSME3IP1 CALM1 ESYT1 IDE SLC25A4 MRPL43 SAR1A RAB3GAP2 SF3B1 MRPL38 INA SRSF4 TNPO1 TNIP2 NPM1 SRSF11 U2AF2 S100A6 PDS5B PRPH DNAJC9 DYNLL1 PABPC1 IARS1 RUVBL1 RFC3 RPL28 PPWD1 ATP6V1B1 FKBP5 FUS NIPSNAP1 IGF2BP3 RANGAP1 SLC9A2 SF3A3 SMAP2 CUL3 RPS3A IGF2BP1 LGMN NUP54 RPL5 SNRNP35 POLDIP3 ATXN10 NFYA COX5A FRG1 PRKDC PTBP1 CDC123 NPLOC4 GATAD2A SYNCRIP POLR1C HNRNPR PDE6D HNRNPF HNRNPCL1 UBP1 BCL2L2-PABPN1 ZMAT2 HNRNPM SYMPK CCT6A HNRNPA1 UBXN6 DDX24 UQCRC2 ALDOC ANP32E RCC2 RPL27A GDI2 GGACT NTMT1 NUP160 YBX3 CASP1 PSMD7 CCT4 UFD1 RPN2 TIA1 SLC25A1 TCP1 HNRNPC RPL7A ENO3 CKB VTA1 NUP62 HDGF SNRNP70 DCTN2 CPOX MAPRE2 GOLPH3 RBMX MAP1LC3A MRI1 MECP2 HSD17B8 EHD4 TIMM8A DNAJA2 CD74 MYH9 PDIA4 RBM10 TOM1 EIF4H ANKRD13A NACA MACROH2A1 FANCI SLC1A4 VASP PIK3CG NCAPD2 ARHGAP45 SRSF6 FAM114A2 SEC13 PSMD11 ARL2 ANP32B PSMD4 GMPS DSTN MAP4K4 MS4A1 VIM PPP1R7 HPRT1 EIF3F EIF3M HSPA2 EEF2 TRNAU1AP MEMO1 MRPS5 ACTR1A DNAJA1 GRHPR CHRAC1 ELAVL1 ATAD3A GLRX5 ALDH2 RGS13 LSM12 DPYSL2 NUP35 AARS1 RPL4 HSPA1L TCL1A SRSF5 YWHAE RPL13A HNRNPH1 GAPDHS RANBP3 TOP2A HNRNPK UBE2C RPS16 YPEL5 BID DOK3 CCT8 RUVBL2 TFCP2 ASF1B RAP1A DHX15 DCK RPS23 METAP2 OXCT1 AIFM1 PHGDH UBA52 CLIC4 SRSF7 HDHD3 NIBAN1 AHCY CRKL DAZAP1 KHDRBS1 MCM2 CRLF3 RNASEH2B HNRNPH3 HADHB FABP5 PSMC4 NAT10 CTSH RBM22 PRDX3 PSPC1 EIF4A3 FASN STOML2 RPS25 KHSRP FTO YWHAH CCT6B UQCRH IDH3G RPL30 COPZ1 SARS2 STRAP TOP2B DYNC1H1 HSPD1 YARS1 GATM DDX54 SAMHD1 DDX21 HSPA8 RAB7A FKBP3 VAV1 ENPP2 PARVG RPL13 PPID TOR1AIP1 IKZF1 RFC2 SLC4A1 UBA3 PPA1 ANXA1 CAPZB ST13 PPP2R1A CPSF6 COPS6 HNRNPA0 VDAC2 SERBP1 THEMIS2 TRAPPC2B RPL35 AHSA1 TRAF3IP3 RANBP1 HNRNPA2B1 MESD RPL11 NDUFA13 PRPF19 PRPF31 RPL3 OLA1 RAB21 LIG1 CISD2 HNRNPA3 CCT3 LBR TUBA1B UBE2G1 ANXA7 PSMC3 CAPG SLC2A1 CAND1 UBE2D2 NUP155 RBM34 PSMD13 TFRC EPB42 SUMO1 TUBB4B HSPA9 ASNS SNRNP40 PRKACA ARCN1 NAPA GCSH RFC4 CTBP1 CCT5 RPS26 LDHAL6A STMN1 SLC22A8 PDIA6 PDXK RAB2A U2SURP HLA-B MRPS16 IMPDH2 TPK1 SSU72 GRPEL1 COTL1 EPRS1 EIF3L DUT GRWD1 ABCE1 NANS NUDT16 RPS8 SMC4 RPN1 NONO PRIM2 SMARCB1 THEM4 MAPKAP1 PSMD8 STAP1 AP1G1 SET MTCH2 SFXN1 SUB1 REL GGA2 PMVK SAE1 SLC25A6 CHAF1B CYFIP1 RBBP4 CDC37 LYN ZNF207 GRK2 PSMD14 XPO1 ACADM GOT2 POLD3 MRPS10 G3BP1 RCC1 NEIL1 NCAPH RPL18 FUBP1 SNX1 CSDE1 PPIL2 MPG CD44 FIP1L1 FERMT3 EZH2 UCHL5 HNRNPA1L2 YEATS4 CSK RAB11A PRLH DNAJC8 DDX5 NCAPG NUP107 GLRX3 MAPRE1 DDX1 SRSF2 WDR33 ELOB MCM4 PPIL3 MRPS31 HNRNPD TBCA TERF2 MRPL48 PAK1 TIAL1 RAVER1 STAMBPL1 EEF1D MAGOHB TUBB4A

Column: Table_9.xlsx-Ratio_proteomics_transcriptomic-Unnamed_0
Genes (565): DDX5 SLC9A2 EYA3 ECD ATIC RPL5 PCNA ANP32E MCM4 AARS1 TRNAU1AP PARVG OXCT1 PABPC1 HNRNPC SNRPD3 ANKRD13A SUPT16H DCK TCL1A NAP1L1 TRAP1 STMN1 RPS23 RCC2 RPS13 CAPG CCR6 VASP MCM7 THEMIS2 MAP4K4 DARS1 NPM1 PSME3 HARS1 HNRNPH1 YARS1 GOT2 GLRX5 ASNS HSPA5 NFYA SPTLC1 CAPZB WDR33 SLC2A1 GOLPH3 LBR MAGOHB LYN DNAJB1 HSP90AA1 PPIL3 GLRX3 PCBP2 UFL1 GAPDHS ZNF207 RAVER1 PRPF3 SERBP1 NFKBIE PDS5B TUBB4A MEMO1 MSH6 VAV1 RAB2A PTBP1 RUVBL1 RPS27L ST13 PSPC1 DEK PSMD3 PSMD14 NUP155 SMARCB1 SNRPB PPP2R2A PRKDC GART ATP5F1A TOMM40 ELAVL1 PKM RFC3 NIPSNAP1 CSDE1 FANCI RPLP0 SMC2 NEIL1 METAP2 RPL4 SNAP91 PPP2R1A LSM12 RPL36A CLTC PGK1 MCM2 PSMD12 TNPO1 U2AF2 GATM NDUFA13 SRSF2 IKZF1 CYFIP2 HDGF RBM26 NPM3 ANXA7 SUB1 PRLH FIP1L1 PSMD8 NAA20 SUMO1 MRPL4 TERF2 TOR1AIP1 MCM5 PAK1 ACSL1 MS4A1 FUS CIRBP G3BP1 ACADM ACAA1 LETM1 IFT27 BID PMVK SNRNP200 CD44 THOC3 RPL13A GGA2 INA RPL27A NANS TMPO ENPP2 CLIC4 ADA PSMB6 UBE2G1 COL11A1 SNX1 FABP5 SARS2 NCOA5 SLC25A1 COPZ1 DNAJA1 RPS3A SMARCA5 AIFM1 ANP32B EHD4 RBM39 MESD CAND1 RBMX XPO5 MYO1E DOCK10 REL TMED8 TFCP2 ARHGAP45 HSPA2 GGACT ABCE1 PIK3CG NUP35 PDE6D VDAC2 NACA ENO3 NASP SLC25A4 PCBP1 RGS13 RPS6 DNMT1 PRKAR2A MECP2 HNRNPCL1 TOP2A PPIL1 PRPF6 IDE CISD2 UBA3 MAPKAP1 CRLF3 TRAPPC6B OGA EEF1D TRA2B SLC22A8 PDXK GATAD2A RRM1 CHRAC1 PPIB SNRNP70 NOSIP CAB39 TOM1 ORMDL1 GOT1 PTMA TNIP2 SHMT2 GMPS CUL3 POLR2C TOP2B HSPA9 PRDX3 ELOB EIF4H FKBP3 ZMAT2 RANBP3 SAMHD1 CPOX MRPS5 RPS26 YPEL5 SYMPK SAP18 SF3A2 IMPDH2 ESYT1 FAM114A2 RANBP1 MCM6 RBM10 IGF2BP1 MSH2 UBA52 RPN1 IGF2BP3 ACTR1A TOLLIP HNRNPH3 RPL18 LIG1 LGMN PSME3IP1 SNRNP40 PSMD7 POLDIP3 U2SURP TCP1 ACTR3 SMARCA4 ATAD3A SRSF6 TPK1 PRPF31 ARHGEF7 SSU72 EIF3M PRPH HVCN1 DAZAP1 HSPA8 MPG RFC4 NIBAN1 COA3 NUP54 NCAPD2 RPL23 CASP1 EVL PDIA3 NAPA NONO PDIA6 NUDT16 DYNC1H1 RBM22 RPL30 NAA50 PHGDH HSPA1L EIF3F ACOT7 PPIL2 SRSF5 CTBP1 RPL35A CCT8 BUB3 PSMD4 PRIM2 LDHAL6A MRPS31 DDX24 VTA1 RPS25 NTMT1 PES1 LASP1 RPL11 WDR1 MYH9 CSK RANGAP1 RFC2 PRKACA PAK2 HSPD1 EPB42 GIT2 HNRNPA1L2 STIP1 TAPBP KPNA2 GRPEL1 DYNLT1 PSMD13 ALDH2 FUBP1 CBX3 XRN2 HNRNPA0 TOMM34 UBXN6 UFD1 STRAP SAE1 HDDC2 SF3B1 HNRNPA2B1 PPA1 HNRNPK FASN TFRC CD74 ATP5IF1 UQCRH CCT5 UCHL5 IARS1 RUVBL2 STAP1 MRPL14 SRSF4 ALDOA HDHD3 UBE2D2 VIM NCAPH SF3A3 IRF8 GINS3 SMAP2 CCT2 FERMT3 RALY MAPRE2 EZH2 RRAS2 RPL7A DPYSL2 CNDP2 ATP5F1B UBE2C CCT6B EIF4A3 SLC25A6 ATP6V1A DDX54 YWHAH RPL22L1 HNRNPA3 FEN1 TUBB TUBB2A UQCRC2 PSMC1 DYNLL1 CDC37 SEC13 KHDRBS1 RNASEH2B DOK3 GRHPR DHX15 GDI2 NUP107 NRBP1 DLD RPL23A WAS PUF60 MRPL43 HSD17B8 CCT4 CUL4B MRPL10 RAP1A DCAF7 EIF2S3B SNRNP35 DNAJC9 DNAJA2 PPWD1 PSMC3 DNAJC8 HNRNPD MAPRE1 CRKL HNRNPR TMOD3 DDX21 CPNE3 COX5A CCT6A MRPS10 XPO1 MAP1LC3A FRG1 CALM1 SMCHD1 RAB21 YWHAE IDH3G MTCH2 KHSRP PA2G4 CCT3 EEF2 NCAPG PSMB5 HLA-B HNRNPL YBX1 ARMC6 COPS6 CKB PPP1R7 RAB7A RBBP4 ARCN1 OLA1 SLC25A3 TIMM8A HNRNPM IFI35 COTL1 RPL28 CDC123 DTD1 SYNCRIP RAB11A LYZ GRK2 HIBADH DCTD DDX1 HADHB THEM4 PRPF19 RPN2 CTSH GDI1 RPL3 AP1G1 SAR1A RAB3GAP2 MRPS16 ANXA1 CD53 DES PAPSS1 NUP160 RPL13 DCTN2 SMC4 TUBB4B CHMP2A CFL2 YEATS4 PPID HNRNPF BCCIP MACROH2A1 EIF3L AHSA1 POLD3 EPRS1 SET GRWD1 RPS28 SLC4A1 RCC1 SRPRB DSTN POLD1 ATXN10 STOML2 STAMBPL1 PSMC6 RPS16 CHORDC1 PDIA4 PSMC4 CPSF6 MRPL48 ATP2A3 TUBA1A DDX6 ASF1B HPRT1 RNF123 RBM34 NFKB1 HTRA2 DOCK7 FKBP5 RPL35 BCL2L2-PABPN1 YBX3 AHCY UBP1 TRAF3IP3 MRPS14 NDUFB5 DUT POLR1C S100A6 KLHL6 IKZF3 SRSF7 TCEA1 UGP2 GAPDH STAT3 RPS8 FTO TBCA SLC1A4 PSMD11 SRSF11 SFXN1 VRK1 NPLOC4 TIAL1 NAT10 MRI1 MZB1 CHAF1B TUBA1B ATP6V1B1

Column: Table_7.xlsx-Proteins-gene_name_s
Caption: are involved in stress response, DNA-binding, phosphatidylinositol binding, ribosomal protein and ATP binding ( **Supplementary Table S7**)  Data set missing proteins detected by MS/MS. Information on missing proteins detected after proteomic analyses in progress of B-lymphocyte differentiation during antigen-dependent phase  Click here for additional data file
Genes (596): SLC25A3 ASF1B UBA3 HIBADH HNRNPA2B1 MRPS10 MAP1LC3A EZH2 GINS3 RALY CRLF3 ARL2 UBXN6 EPB42 CKB PRPF6 NUDT16 SF3A3 RPS16 HDGF KHDRBS1 SNRNP40 TUBB DES PDE6D GLRX5 SLC4A1 CYFIP2 PRKACA OLA1 SRSF5 RPS23 SLC9A2 EIF4H MTCH2 NIPSNAP1 CFL2 NANS ALDH2 NOSIP ARCN1 HNRNPK POLR2C VDAC2 IMPDH2 ENO3 ANXA7 MCM5 S100A6 ADA RPL18 MAPRE1 TNPO1 MYO1E GGA2 TCL1A ALDOC TRAF3IP3 GRWD1 RAB21 NUP155 ATAD3A DARS1 CCT8 HNRNPA3 MESD SLC1A4 DYNC1H1 ELAVL1 NAT10 TUFM SEPTIN11 RFC4 SLC2A1 GAPDHS NUP62 MEMO1 UQCRC2 ATP2A3 PCBP1 SMARCA5 NAP1L1 HARS1 XPO1 DNAJC8 PSMB6 THOC3 AHCY PIK3CG PPWD1 ECPAS OGA MRPL38 DCK CAB39 RBMX U2AF2 ELOB CLTC CNDP2 ACADM PPIB STAT3 FRG1 MRPL10 HNRNPM PPP2R2A GATM YARS1 EHD4 LYN VIM HNRNPC NDUFB5 TOP2A POLD3 MSH2 PSMD14 KPNA2 PPIL2 SMCHD1 RPL22L1 ANP32B EPRS1 NCOA5 PCNA PAK2 CDC123 TRAPPC2B DNAJA2 RFC2 NONO PSMC3 PARVG PA2G4 TUBA1B ESYT1 RPS3A BCCIP PSMD3 DDX6 PSMD11 PSPC1 CHMP2A MAP4K4 MZB1 MAGOHB DDX21 PSMD8 CCT3 CAPG RANBP3 WDR1 THEMIS2 RBM10 TOMM34 ACAA1 CYFIP1 PDIA4 PMVK HSPA1L FIP1L1 DOCK7 RNASEH2B RAVER1 YBX1 DUT REL SRSF4 NEIL1 NUP54 MYH9 HSPA5 GGACT DOK3 PRKAR2A TRAP1 OXCT1 VRK1 CUL3 SEC13 DAZAP1 RPL4 COTL1 SAP18 NPM1 XRN2 PRDX3 RPL13 MS4A1 ATP5F1B AP1G1 CCT6A PPP1R7 NTMT1 THEM4 RAP1A BCL2L2 UQCRH TCP1 TOR1AIP1 PSME3 RPS8 RPL27A SRSF2 MRPS5 VASP HPRT1 HSPA8 TUBB2A YWHAH ACSL1 IFT27 TOP2B PKM FANCI DNAJB1 WDR33 HDDC2 SF3B1 SELENOH DDX24 DTD2 ORMDL1 CPSF6 STOML2 RAB7A RPL11 GDI1 PPID COX5A PSMC6 SLC22A8 GART BIRC5 GRK2 TUBB3 IGF2BP1 DCTD SMC4 DTD1 METAP2 HNRNPD CHORDC1 CPNE3 NUP160 PRLH TBCA DLD ST13 HNRNPL UBA52 NIBAN1 HNRNPR DYNLT1 EEF1D LGMN MCM4 EVL SLC25A6 DSTN LETM1 YEATS4 FAM114A2 RAB3GAP2 SRPRB FCRLA CD44 SRSF6 RPS25 MRPL14 SF3A2 SRSF11 NRBP1 SUMF2 EIF3M SRSF7 HSP90AA1 MRPS14 SNAP91 AIFM1 DPYSL2 RBM39 VTA1 PRPF31 SNRPD3 ACOT7 GOT1 FERMT3 RRAS2 ATP5IF1 SAE1 HNRNPA1L2 STAP1 RPS28 TUBA1A CAPZB RPL7A RANBP1 NCAPG RPL5 RBM22 TCEA1 PSMC4 SPTLC1 PDS5B PRMT1 SNRNP70 UBE2D2 PTBP1 DDX5 IRF8 STRAP ATP6V1B1 ACTR3 TMPO RPL36A NAPA SNRNP35 RGS13 TIMM8A TOM1 PSMD4 SMAP2 IGF2BP3 SYMPK ATXN10 PABPC1 PES1 CUL4B LIG1 MCM6 DNAJC9 CCT4 GCN1 NAA20 SLC25A1 COA3 XPO5 POLD1 SMARCB1 EIF4A1 INA AARS1 RUVBL1 BID PPA1 ALDOA STAMBPL1 RPS13 LBR RPN2 HSPA9 SERBP1 HNRNPH3 ENPP2 NDUFA13 GRPEL1 RPL13A SMARCA4 CLIC4 MRPL4 UFD1 MRPL43 TAPBP SAR1A LDHAL6A RPL30 ZNF207 TMED8 NASP CSK SET DCTN2 DCAF7 TIAL1 MCM2 CD74 PSMD13 MAPRE2 STIP1 LYZ GOT2 VAV1 CISD2 NPLOC4 GATAD2A G3BP1 CD53 PRPH IKZF1 RPL35A HSPD1 RPL10 LSM12 CCT6B NAA50 ALDH1B1 DST TFCP2 TFRC PDXK HDHD3 RNF123 GMPS TRAPPC6B ABCE1 PPIL1 IDE NUP35 PRPF19 RRM1 SNRPB EIF3L ECD FKBP5 RCC2 KHSRP ATP6V1A RPLP0 MRPL48 YBX3 DEK EEF2 ARHGAP45 HNRNPH1 TRA2B TPK1 MPG TWF2 CCR6 HNRNPA0 GRHPR COL11A1 MACROH2A1 ANXA1 ASNS RPL23 IKZF3 PRKDC RANGAP1 ARHGEF7 HADHB PSMD12 DOCK10 KLHL6 MCM7 SMC2 RPL28 CSDE1 RUVBL2 SNX6 GIT2 ANP32E SYNCRIP FASN SNX1 SARS2 TOLLIP MRPS16 PRIM2 HNRNPCL1 HNRNPA1 DYNLL1 UGP2 GAPDH ATP5F1A UBP1 PCK2 STMN1 CHAF1B NCAPH EYA3 UFL1 EIF4A3 NCAPD2 TRNAU1AP CBX3 RAB11A PSMD7 RPL35 SFXN1 RCC1 NFKB1 RPS27L PSMB5 COPZ1 RPL3 MECP2 FUBP1 LASP1 RPL23A GCSH CCT5 POLDIP3 MRPS31 CHRAC1 TIA1 CALM1 TOMM40 RPS26 ARMC6 FEN1 TMOD3 GOLPH3 CCT2 FUS COPS6 DNAJA1 HSPA2 NPM3 ATIC FABP5 PTMA RBM26 IARS1 RBBP4 EIF3F UBE2C ACTR1A SLC25A4 TUBB4A IDH3G PDIA6 RBM34 TERF2 AHSA1 HVCN1 PSME3IP1 FKBP3 NUP107 NACA RPS6 CAND1 YWHAE RFC3 SHMT2 PGK1 CRKL PAK1 SUPT16H FTO SEPTIN2 PCBP2 TUBB4B HLA-B SUB1 DDX54 MRI1 POLR1C HTRA2 CPOX MTHFD1 SUMO1 PDIA3 CTSH UBE2G1 HNRNPF BUB3 TNIP2 PHGDH YPEL5 DNMT1 MAPKAP1 HNRNPAB PSMC1 CIRBP CDC37 PRPF3 UCHL5 GLRX3 IFI35 U2SURP HAT1 RAB2A SSU72 SNRNP200 PPP2R1A NFYA DDX1 PAPSS1 MSH6 NFKBIE HSD17B8 ANKRD13A SAMHD1 CTBP1 DHX15 CASP1 WAS EIF2S3B PPIL3 RPN1 ZMAT2 GDI2 PUF60

Column: Table_7.xlsx-PE1-gene_name_s
Genes (595): MRPL48 AIFM1 DARS1 LASP1 DSTN FIP1L1 ANXA1 RCC2 CPOX UFL1 HNRNPA0 HNRNPR RFC3 PKM PRKAR2A RUVBL1 STAP1 GRWD1 PPP2R2A EIF3F NAP1L1 ARMC6 PARVG STRAP ZNF207 EEF1D SMCHD1 MCM2 SAR1A FERMT3 MRPS31 GIT2 NASP SRSF2 CD74 CALM1 RPL3 DCTD GRHPR NFKBIE RPS6 MTHFD1 HSPD1 RPS23 TFCP2 DNAJA2 PSMC1 GOT1 DNAJA1 TOM1 CUL4B BUB3 PRPF19 MTCH2 FUBP1 NAPA RBMX GRPEL1 S100A6 PPWD1 EEF2 CASP1 HLA-B PTMA PDS5B PPIL2 CHMP2A PCBP2 PSMB6 UBE2D2 HNRNPAB CTBP1 CCT5 RNF123 SF3B1 DDX6 NDUFB5 EIF4A1 CCR6 SLC9A2 MRPL43 SET SSU72 SHMT2 THOC3 TIMM8A EZH2 TUFM TRAPPC2B TUBB4A NUDT16 ELAVL1 PSMB5 RPL23A DDX1 GCN1 DCAF7 EIF4A3 RAB7A SRPRB MYO1E NUP155 CAPZB TRAPPC6B SUMO1 POLR2C HNRNPL ACTR3 TERF2 RAB21 DOCK7 OGA ASNS MCM7 EHD4 PSMC3 ASF1B DNAJB1 GAPDH GGACT ARCN1 NEIL1 ANP32E SF3A2 TNIP2 MRI1 SEC13 ANXA7 TOR1AIP1 CBX3 EIF3M DCTN2 NFYA TOMM40 EIF3L RPS16 POLR1C TMPO DDX21 NAA50 RFC2 STAMBPL1 COTL1 CYFIP1 MAGOHB NAT10 ATP5IF1 DYNC1H1 PRIM2 MRPL38 TCP1 TRAP1 CAB39 SYNCRIP LGMN RRAS2 PSPC1 STIP1 ST13 ARL2 UBA3 MPG EVL TUBB2A GINS3 RBM34 STOML2 SNRPB IMPDH2 KHSRP YWHAH REL SPTLC1 RPL35A HSP90AA1 PRKDC IARS1 IDH3G IKZF1 ZMAT2 PSMD8 SLC2A1 FEN1 RAB2A HNRNPD DNMT1 RPS8 YBX1 CKB SMARCB1 UBP1 OLA1 ATIC CHAF1B PSMD13 SNX6 RPLP0 CHRAC1 ENO3 PPP1R7 HNRNPCL1 TFRC RRM1 CD44 GCSH DNAJC9 CD53 SMARCA5 CPNE3 ALDH2 GMPS FRG1 SRSF11 SUMF2 SFXN1 LETM1 TPK1 RPL30 AARS1 CLIC4 MRPS5 PDIA3 RPL22L1 HPRT1 VIM PCK2 TUBB3 EIF4H DHX15 YWHAE PSMD14 DST DES RAB11A RPS25 SRSF6 MAPKAP1 MRPS10 TMED8 HSPA2 PA2G4 TRNAU1AP RPL13A NTMT1 PPIB TIA1 CSK NCAPG RPL5 PAK1 RALY ATP5F1B RCC1 ABCE1 SRSF5 SLC25A4 UGP2 TWF2 SNRNP40 DYNLT1 PGK1 CYFIP2 PPP2R1A UBA52 NAA20 RPL28 INA PPA1 ALDOC ATP6V1B1 PMVK CCT8 CCT4 SAMHD1 CISD2 MSH2 MCM5 POLDIP3 UBXN6 HNRNPA3 HARS1 EYA3 ESYT1 DOK3 RANGAP1 THEM4 ACADM TNPO1 NCAPH SNRNP70 NPM3 AP1G1 TOLLIP RANBP3 PPIL1 ACOT7 SRSF7 SLC22A8 MESD SEPTIN2 HNRNPF PSMD12 SLC1A4 FAM114A2 PSME3 MZB1 ALDH1B1 ECD CTSH PRMT1 TAPBP MRPL14 XPO1 HNRNPK NOSIP YBX3 KPNA2 HVCN1 PSMD4 IFI35 VRK1 RPL11 TUBB PSME3IP1 CPSF6 GATM SAE1 NUP35 HAT1 CFL2 YEATS4 CCT2 IFT27 GDI2 AHCY SMC2 RPL18 HNRNPC DPYSL2 NANS NUP107 TBCA NDUFA13 MEMO1 EIF2S3B CCT6A CAPG PRPH TUBA1B LSM12 SLC25A1 LIG1 DAZAP1 CRLF3 CIRBP DYNLL1 DDX5 YPEL5 PUF60 RAVER1 MAPRE2 FTO FANCI BCCIP CDC37 RPS28 CDC123 SAP18 CHORDC1 SNRPD3 HADHB NCOA5 SARS2 HDDC2 CAND1 RFC4 MYH9 UCHL5 RPL13 AHSA1 HNRNPA1 NCAPD2 U2SURP SNX1 SMAP2 MAP4K4 HSPA9 RPS27L IKZF3 WAS NACA PPID EPB42 NFKB1 NIPSNAP1 FASN RPL4 DTD2 PAK2 SYMPK PCNA ATP5F1A LDHAL6A VDAC2 CRKL YARS1 TUBB4B MACROH2A1 RNASEH2B TRAF3IP3 SF3A3 BID PABPC1 COX5A NUP160 HNRNPH3 ORMDL1 CCT6B GDI1 COPZ1 KHDRBS1 ATAD3A RPN2 PHGDH DUT NIBAN1 NPM1 SEPTIN11 GGA2 RBM22 OXCT1 POLD3 ATP6V1A TCEA1 LYZ CSDE1 U2AF2 MAP1LC3A UBE2C HIBADH HSPA1L COL11A1 MECP2 HDHD3 SUB1 FABP5 PSMC4 PDIA6 SUPT16H TIAL1 MCM6 HDGF SLC4A1 DLD SERBP1 PSMD3 HNRNPA2B1 PRPF3 ACAA1 RPL7A PRPF6 MCM4 MRPS16 DDX24 SNRNP200 COA3 HTRA2 UBE2G1 RAP1A GLRX5 TRA2B GRK2 RPL36A TOP2A TUBA1A MRPL4 VTA1 HSPA8 CNDP2 NRBP1 ARHGEF7 METAP2 HSD17B8 PPIL3 UQCRH BCL2L2 ENPP2 RPS13 KLHL6 SNAP91 SMC4 RBM26 PDE6D PSMD11 FKBP5 UQCRC2 NONO PRDX3 THEMIS2 FKBP3 PCBP1 BIRC5 GATAD2A RBBP4 SNRNP35 DDX54 HNRNPA1L2 SRSF4 MRPL10 PES1 ELOB PRLH MSH6 HNRNPH1 TCL1A UFD1 GAPDHS PDXK SLC25A6 ADA VAV1 CLTC ALDOA DNAJC8 XPO5 SELENOH RPL10 NPLOC4 ATP2A3 LYN RBM39 DOCK10 RAB3GAP2 LBR IGF2BP1 MS4A1 MRPS14 PSMD7 PSMC6 EPRS1 G3BP1 FUS RPL35 RPN1 XRN2 CCT3 COPS6 DTD1 RPL23 WDR1 MAPRE1 RPL27A PAPSS1 IRF8 IDE ATXN10 POLD1 GLRX3 FCRLA TOMM34 RANBP1 DEK GOLPH3 ACTR1A RUVBL2 STMN1 TOP2B NUP54 RPS3A ANP32B GOT2 IGF2BP3 ARHGAP45 GART PRPF31 HSPA5 PDIA4 DCK ANKRD13A HNRNPM RPS26 PRKACA VASP WDR33 PIK3CG STAT3 RBM10 SLC25A3 ECPAS CUL3 ACSL1 NUP62 SMARCA4 TMOD3 PTBP1

Column: Table_5.xlsx-Pathways_Suppl_Fig_S8-Unnamed_11
Caption: differentially expressed across the distinct B-cell populations in the 5 tonsil samples analyzed ( **Supplementary Table S5**)  Functional enrichment analysis (FEA) of the proteins identified in the 5 B-cell subpopulations. The file contains 5 Tables with the annotated clusters (p-value<0.05): (I) Table “350 in common” shows the 56 annotated clusters identified for the proteins in common across the naïve (N), CB, CC, memory (M), and PC subsets. (II) Table “1547_N_CB_CC_M” includes the 129 annotated clusters identified for the proteins in common across N, CB, CC, and M subsets. (III) Table “419_CB_CC_M” displays the 63 annotated clusters for proteins in common in CB, CC, and M subsets. (IV) Table “77_CC_M” shows the two annotated clusters for proteins in common between CC and M subpopulations. (V) Table “25_PC” depicts the two annotated clusters identified for the 25 proteins exclusively detected in the PC subset. (VI) Lists of proteins identified within each B-cell subpopulation across the pathways represented in Supplementary Figure S8   Click here for additional data file
Genes (7): IRF9 ROCK1 MAPKAP1 MAPK9 ANAPC1 ITGB1 LGMN
